Paper: PMC7093111
Gene lists read by software from the paper's tables and supplementary files (Rummagene). Names were converted to human gene symbols, whatever the organism studied; row order is not kept.

Column: elife-51217-supp1.xlsx-DDR_Genes-Annotation
Caption: 2015. We analyzed 190 genes associated with DDR and DNA repair from both datasets (**Supplementary file 1**)  DNA damage response analysis.This file contains gene expression data related to DDR from high-throughput studies. DDR Genes: Data related to Figure 1a and Figure 1—figure supplement 1a. DDR Analysis – Figure 1b: Data related to Figure 1b. DDR Analysis Eya2- RNAseq: Data related to Figure 5b
Genes (121): APBB1 APEX2 ATM ATR ATRIP BLM BRCA1 BRCC3 CCNH CDK7 CETN2 CHEK1 CHEK2 CLK2 DDB1 DDX11 DHX9 DMC1 DTX3L DUT EME2 ENDOV ERCC1 EYA2 EYA3 EYA4 FANCA FANCB FANCC FANCD2 FANCE FANCF FANCL FANCM FOXM1 GEN1 GTF2H1 GTF2H2 GTF2H3 GTF2H4 HMGB1 HUS1 LIG1 LIG3 LIG4 MBD4 MDC1 MGMT MLH1 MLH3 MMS19 MNAT1 MPG MRE11 MSH2 MSH3 MSH4 MSH5 MSH6 MUS81 NEIL1 NEIL2 NEIL3 OGG1 PARP9 PCNA PER1 PMS1 PMS2 PNKP POLB POLD1 POLE POLG POLH POLL POLM POLN POLQ PRKDC RAD1 RAD18 RAD23A RAD23B RAD50 RAD51 RAD51B RAD51D RAD52 RAD54B RAD54L RAD9A RECQL4 RECQL5 RIF1 RNF168 RNF4 RNF8 RPA1 RPA2 RPA3 RPA4 SHPRH SIRT1 SMCHD1 SMUG1 SPO11 TDG TOPBP1 TP53 TREX2 UIMC1 UNG WRAP53 WRN XPA XPC XRCC1 XRCC2 XRCC3 XRCC4

Column: elife-51217-supp1.xlsx-DDR_Genes-Unnamed_7
Genes (160): ALKBH2 ALKBH3 APBB1 APEX1 APEX2 APLF APTX ATM ATR ATRIP BLM BRCA1 BRCA2 BRCC3 CCNH CDK7 CETN2 CHAF1A CHEK1 CHEK2 CLK2 DCLRE1A DCLRE1C DDB1 DDX11 DHX9 DTX3L DUT EME1 EME2 ERCC2 ERCC3 ERCC4 ERCC5 ERCC6 ERCC8 EXO1 EYA2 EYA3 EYA4 FAAP20 FAAP24 FAN1 FANCA FANCB FANCC FANCD2 FANCF FANCI FANCL FANCM FEN1 FOXM1 GEN1 GTF2H1 GTF2H2 GTF2H3 GTF2H4 GTF2H5 H2AX HELQ HLTF HMGB1 HUS1 LIG1 LIG3 LIG4 MAD2L2 MDC1 MGMT MLH1 MLH3 MMS19 MNAT1 MPG MPLKIP MRE11 MSH2 MSH6 MUS81 NABP2 NBN NEIL1 NEIL3 NUDT1 OGG1 PALB2 PARP1 PARP2 PARP3 PARP9 PCNA PMS1 PMS2 PNKP POLB POLD1 POLE POLG POLH POLI POLK POLL POLM POLQ PRKDC PRPF19 RAD1 RAD17 RAD18 RAD23A RAD23B RAD50 RAD51 RAD51C RAD54B RAD54L RAD9A RBBP8 RDM1 RECQL REV1 REV3L RIF1 RNF168 RNF4 RNF8 RPA1 RPA2 RPA3 RRM2B SETMAR SHPRH SIRT1 SLX1A SLX4 SMCHD1 SPRTN TDG TOPBP1 TP53 TP53BP1 TREX1 TREX2 UBE2A UBE2B UBE2N UBE2V2 UIMC1 UNG UVSSA WRAP53 WRN XAB2 XPA XPC XRCC1 XRCC2 XRCC5 XRCC6

Column: elife-51217-supp1.xlsx-DDR_Analysis_-_Figure_1b-Genes_selected_for_the_DNA_damage_response_expression_analysis
Genes (30): APBB1 BRCA1 BRCC3 DDX11 DHX9 DTX3L ERCC8 EYA2 EYA3 EYA4 FOXM1 H2AX HMGB1 MAD2L2 MGMT MMS19 PARP1 PARP9 PCNA RIF1 RNF168 RNF8 SETMAR SIRT1 SMCHD1 UBE2N UBE2V2 UIMC1 WRAP53 XRCC1

Column: elife-51217-supp2.xlsx-Correlation_Eya2-symbol
Caption: samples at 0, 3, 5, 7, 10, 14, 21, and 28 days following amputation (**Supplementary file 2**)  Eya2 co-expression correlation analysis and Gene Ontology enrichment.This file contains data used for the eya2 co-expression correlation analysis during regeneration presented in Figure 2d and Figure 2—figure supplement 1. +Correlation Eya2: Gene expression over time, R (Vitale et al., 2017) and slope values for genes positively correlated with eya2. GO Enrichment +Correlation: Enriched GO Terms from the +Correlation Eya2 dataset. -Correlation Eya2: Gene expression over, R2 and slope values for genes negatively correlated with eya2. GO Enrichment -Correlation: Enriched GO Terms from the – Correlation Eya2 dataset
Genes (264): AARS1 ACADM ACTL6A ADAM17 ADD1 ALAD ALKBH3 AMFR AMMECR1 AOPEP AP2B1 AP2M1 ARIH2 ATRAID ATRX BAD BANF1 BCAT1 BUD31 C11orf58 C14orf119 C1D CALU CAMK2D CAND1 CBFA2T2 CCDC12 CCDC15 CCNC CENPN CEP20 CIAO1 CISD2 CKAP4 CLDN3 CLK1 CNIH1 CNIH4 CNOT6 COPS2 COPS5 CPSF3 CROT CSE1L CSNK1G3 CTHRC1 CUL3 CUL4A CYCS CYLD DAP DCAF7 DDB1 DDHD1 DDX17 DENND4C DHODH DNAJC19 DNAJC7 DNM1L DPP3 DUSP23 ECT2 EIF2B5 EIF2S2 EML4 EPB41L2 ERGIC1 ERGIC3 EYA2 FBXO7 FBXO8 FDPS FERRY3 FKBP9 FSTL1 GALNT13 GCN1 GET4 GIT2 GLRX3 GMNN GORASP2 GPHN GTPBP10 HADHA HAUS6 HAUS8 HCFC2 HDAC3 HIKESHI HMG20A HNRNPH3 IARS1 IARS2 ICE1 IDE IDI1 IK INIP INTS2 IPO4 KCTD5 KDM5B KIFBP LAP3 LEMD2 LMNB2 LPCAT3 LPCAT4 LRPPRC LRWD1 LSM7 LTN1 LZIC MAEA MAP7D2 MBNL3 MDH1 MKRN2 MLST8 MRPL13 MRPL18 MRPL35 MRPL55 MRPL57 MRPS14 MRPS9 MTREX NAA20 NARS1 NCALD NCBP2 NDUFB5 NDUFS2 NDUFS3 NDUFV3 NINL NIT2 NOAZFP NOSIP NPHP1 NSF NSUN6 NT5C3B NUBP2 NUDT1 NUF2 NUP43 NUP50 NUTF2 OGFOD1 ORC4 OXSR1 PAFAH1B1 PAN2 PAPSS1 PARL PGRMC1 PHAX PHF6 PLS3 POLK POLR2G POLR2H POMP POP5 PPFIBP2 PPP1R2 PPP1R9A PPP2R5C PRKAG1 PSMA1 PSMA2 PSMB4 PSMB7 PSMC3 PSMD1 PSMD11 PSMD14 PSMD2 PSMD6 PTDSS2 PTGES3 PTPN11 PTTG1IP RAB18 RABL6 RB1CC1 RBM10 RCL1 RFC5 RFTN2 RNASEH2A RNLS RP9 RPE RPRD2 RPUSD4 RSF1 SAE1 SAP18 SCFD1 SEC24D SEC31A SENP6 SEPHS1 SIRT1 SKA3 SKIC2 SKIC8 SLC38A2 SMAD4 SNAP25 SNRPD1 SNUPN SNX4 SPG7 SRBD1 SREK1IP1 SRGAP2 SS18 STAG1 SUCLG2 SUMO1 TAB2 TAF15 TAF7 TANC1 TBCCD1 TENT4A TEX10 THOC5 TMEM259 TOP2B TPP2 TPR TRMT1L TSN TUFM UBA3 UBE2I UBFD1 UPF2 USF1 USP7 UTP25 VPS35 VRK1 WRAP73 XPNPEP1 XRCC1 YEATS4 YME1L1 ZC3H13 ZDHHC20 ZDHHC5 ZNF282 ZNF346 ZNF585A ZNF605 ZNF71 ZNF84 ZNF852

Column: elife-51217-supp2.xlsx--Correlation_Eya2-symbol
Genes (122): ACSS1 ACTA1 ACTA2 ACTN2 ACTN3 ADIPOQ AK1 ALDOA AMPD1 ATP2A1 BGLAP C1QTNF3 CA3 CAND2 CASQ1 CCN2 CCNG1 CD164 CFL2 CKM CLDN4 CLEC3B COL1A1 COL1A2 COX7A1 CTSH CTSS CYP2A6 DHRS7C DPT EHD3 ENO3 FAAH FBLN5 FBN1 FBN3 FBP2 FITM1 FKBP11 FXR2 G3BP1 GAMT GAPDH GLDN GSTM1 GSTM4 HACD1 HHATL HTRA1 ICAM1 IGLL1 ITIH5 KLHL40 KLHL41 LAMA2 LDLR LMOD3 LRRC20 MBP MFAP5 MLF1 MPZ MYBPC2 MYBPC3 MYBPH MYH1 MYH3 MYH4 MYH7 MYH7B MYL1 MYL11 MYL2 MYL3 MYOM1 MYOZ1 NEB NEFL NINJ2 NMRK2 PFKM PGK1 PGM1 PLAC9 PRKAB2 PVALB PYGM RPL17 RPL3L RPS15A RPS16 RPS25 RPS9 RTN2 RYR1 RYR3 SGCA SMPX SMTN SMTNL2 SORBS1 SRL SYPL2 TMEM233 TMEM255A TMOD4 TNNC1 TNNC2 TNNI1 TNNI2 TNNT1 TNNT3 TNXB TPI1 TPM1 TPPP3 TPT1 TRDN TTN TUBA8 UGP2 YBX3
